Paper: PMC7458274
Source: Rummagene, which extracts columns of genes from supplementary tables. Genes are given as human symbols even where the study used another organism, and not in the table's order.

Column: v1.xml-Table_1-Involved_Gene_s
Genes (5): APC, CHEK2, MUTYH, STK11, AXIN2
